Paper: PMC7184181
Gene lists read by software from the paper's tables and supplementary files (Rummagene). Names were converted to human gene symbols, whatever the organism studied; row order is not kept.

Column: mmc5.xlsx-Signifcant_for_Genotype-Supplementary_Table_5A_Proteins_with_significant_abundance_changes_dependent_on_Group_GHR-KO_vs_Control_ordered_by_decreasing_Log2_fold_change
Caption: Multimedia component 5
Genes (86): NDUFB10, FH, VDAC1, HPRT1, SHMT1, ACADL, HSD17B10, SULT1C2, BCKDHA, IDH2, SORBS2, DNPEP, SLC25A10, NQO1, PCCA, CBS, HMGCS2, NDUFB9, PAH, HAL, GRHPR, ASS1, MDH2, IDH3A, CNDP2, BLMH, CPS1, ARG1, FKBP1A, ATIC, MTAP, GYS2, FETUB, MAOB, NDUFS1, DBT, CTSS, CMBL, KYAT1, EBP, MAT2A, MLEC, CPPED1, PAFAH1B3, ECHDC2, PTGR1, MCCC2, LDHB, RBP4, AGXT, PARK7, GNPNAT1, GMDS, NDUFA5, HSPB1, PLS3, CTH, VIL1, PCCB, SUCLG1, NLN, ALDOB, ALDH7A1, ACADVL, GATD3, ASL, PRODH2, GOT1, GPT2, COX6B1, HGD, PKLR, KMO, NDUFA13, PEPD, UGT1A6, SPR, HIBCH, RNF114, SCLY, MOGS, GLO1, NDUFA9, AASS, DDC, GNMT

Column: mmc5.xlsx-Significant_for_Gender-Supplementary_Table_5D_Proteins_with_significant_abundance_changes_dependent_on_Sex_male_vs_female_ordered_by_decreasing_Log2_fold_change
Caption: Multimedia component 5
Genes (15): NAXD, SUCLG1, ARG1, FMO5, ETFB, CARHSP1, SFXN1, SORD, YWHAH, PRDX3, RPS19, RBKS, PTGR3, DLST, DECR1

Column: mmc5.xlsx-Significant_for_Interaction-Supplementary_Table_5E_Proteins_with_significant_abundance_changes_dependent_on_the_interaction_Group_x_Sex_Green_p_0_05
Caption: Multimedia component 5
Genes (7): FMO5, PSMB1, ALDH9A1, PSMA4, PAFAH1B3, AOX1, CNDP2

Column: mmc5.xlsx-Two_way_ANOVA-Unnamed_18
Caption: Multimedia component 5
Genes (1768): CBR3, SKP1, HSD17B10, GMPPA, HAO1, MAT2B, AKR1C3, RPL7, SDHD, LRPPRC, IDH3G, HSD17B13, PPIB, NACA, TNS1, DMGDH, NDUFB4, ADHFE1, GNAQ, AFM, CANX, PLPBP, IGFBP2, KYAT3, IGBP1, PSMD3, AP2M1, CCDC22, SULT1A3, ENTPD5, MAN2B1, CTSS, CISD1, COL14A1, APEX1, ADH4, MYO1C, NDUFA10, DDX39B, SPTA1, GNB2, TIMM50, SULT1E1, OLA1, RBM39, PSMC3, RPS9, CAPNS1, SOD3, EML4, CORO1C, CYP2E1, QARS1, MATR3, THBS1, PARP1, RPS13, LRRC59, ANXA7, PSMD13, DHDH, CTNNB1, NSF, PMVK, CYB5R1, IDH2, PEX14, GSPT1, GOT1, RPL5, HAL, PDCD10, RPS10, UBE2N, KRT8, RPL38, S100A13, LDHA, RAB14, GYS2, DHFR, GCSH, HOGA1, HSD17B4, AKR1E2, ERLIN2, CD47, UFL1, TMED9, ALDOC, SEC63, ATP5MG, EPB42, AARS1, MIX23, F9, BGN, ACTR1A, COQ8A, ATP5MF, HEBP1, HDGF, ACO1, CNPY2, SUCLG2, FARSA, SRSF10, TTLL12, PKP2, EEA1, NDUFA2, CTSZ, AMACR, ANPEP, GAA, NHERF1, CAPRIN1, TBL2, LZIC, S100A1, GPD1, CHCHD2, PAFAH1B1, ARPC5, PSMD6, RBBP9, CFI, SFXN3, NDUFB11, MAP2K2, TUBA8, DYNC1H1, FTCD, SPTB, RMDN2, CTBP1, PSMD14, NUMA1, PSMB5, PMPCB, C8A, IAH1, FKBP8, CYB5A, NPEPPS, GLRX3, USP9X, COX6B1, SEPHS1, EBP, ACSM4, PDCD6, H1-2, COX6C, UTRN, MCFD2, HNRNPAB, F11R, GART, CTSB, SORBS1, BCAP31, CLEC4G, ITIH4, HSPD1, CLYBL, ACSS2, H6PD, NDUFS1, DPP3, OSTF1, EPS8L2, VTN, TOMM70, GALE, JUP, PDZK1, EEF2, ACAD8, RHOG, GPX1, SEPTIN8, RPL11, MRC1, EIF4A1, RAB5A, EIF3K, DLD, GCN1, ESD, COASY, GORASP2, GET3, POR, DLAT, PLGRKT, CKAP4, SOD2, COX5B, SNCG, CISD2, MYO1B, DDB1, HBB, PREP, DSP, IDH1, CRYAB, PBLD, GFPT1, SELENBP1, LAD1, ABAT, PGD, HSPG2, MRI1, PSMB1, RIDA, HTATSF1, SCCPDH, AP2B1, C1QB, FERMT2, UPF1, DHRS11, HSD17B14, TPD52L2, EIF3D, ATP5PD, RBBP4, CPNE3, COTL1, MAVS, AKR7A2, BANF1, ACOT6, RBP1, ST13, AIMP1, TMEM205, WDFY1, NUDT9, PUF60, ATL3, EIF3G, TPD52, TXNDC12, MAT1A, H1-5, ATP1B1, CLPP, TIMM9, DDC, PSMA1, DNAJA3, GLRX, HDAC2, SLC22A1, HSDL2, MARS1, PRKAR2B, RPL15, GPD1L, ITIH1, PSMD2, SNRNP70, FBL, RPS27L, ARPC1B, TST, SKIC8, VKORC1, RPS15A, RAN, VPS4B, FAAH, MIOX, HSPA9, TOR1AIP2, GFUS, CLINT1, ITGA9, DNAJA2, SDSL, FKBP2, GIMAP4, PGM5, PSMB3, RPL31, PRCP, PRRC1, PDCD5, PLEC, LXN, CYP27A1, YWHAG, PDHA1, APOC3, BHMT2, RPS7, PSAT1, ACTN1, AP2A1, OCIAD1, RPL26, ALDH16A1, APOO, BLVRB, SNRPF, RTRAF, APIP, PGM1, FKBP4, IFI30, CORO1B, DDAH1, DCPS, PLEK, VPS26A, SNAP23, ERGIC1, NME1, PSMA6, ETHE1, RPS5, SIGLEC1, REEP5, GALT, G6PC1, ATP5F1A, AHNAK, NDUFV1, EPRS1, SGPL1, ARHGAP1, ILF3, PA2G4, ASGR1, RNASET2, FN3K, F12, TNXB, ABHD14B, NQO2, PPM1B, NUDT5, GC, PPIA, AIFM1, PSMC5, SARDH, NLN, CUTA, APEH, FBLN1, DMTN, DHRS7, PYGL, TUFM, TKT, OTC, STAT1, NUCLEOLIN, LPCAT3, BBOX1, MTARC1, NDUFV2, BUB3, CNDP2, TGM2, NCLN, SRSF7, DNAJA1, LACTB2, ACAA2, TMCO1, PON1, SERPINH1, RPS8, TAGLN, U2SURP, GAPDH, CBX3, SEPTIN11, CCS, AGXT2, SLC25A11, SNX3, HHIPL1, FECH, VWA8, PICALM, GAS2, CYB5B, DPYSL2, GATM, GMPR2, RPS6, MOGS, XPNPEP1, ATP1A1, PDIA4, RBM8A, EPPK1, POSTN, LMAN2, DDRGK1, RPL18A, CAND1, PON2, LDHB, CHID1, RPS3, ATP5PO, NDUFA13, GDI1, HSPA5, EHD3, PRKACA, SEC11A, TSTD1, HSP90B1, GUSB, IARS2, APOH, TBCA, GRB2, ACO2, MAN2A1, PRKCSH, SH3GLB2, DCAF11, ANXA6, RBM25, HGD, TRA2B, FETUB, CP, MMUT, UGDH, TRIM25, PHYH, DNM2, UBE2L3, APMAP, CLTA, MCEE, KPNB1, ABCC6, HSD17B7, PSMC1, SEC14L2, ITIH2, SLC25A5, TLN1, CCT8, COL1A1, CYP1A2, C4BPA, DYNC1I2, SUGCT, SPCS1, CSAD, PPL, PFN1, CDO1, SPCS2, PPM1F, TXN, VWF, PSMC4, SCPEP1, EHD1, P4HB, SERPINA1, PRPF19, SEPTIN7, DPYS, LSS, TPP1, MAP4, FABP1, FMO3, SELENOF, UMPS, F2, NSFL1C, FADD, SORBS3, PLS3, EIF3J, SLCO2B1, CTTN, GSR, IYD, SPCS3, HNRNPA3, HSPA4, THRAP3, GLYCTK, SH3BGRL3, NARS1, ACBD5, KHK, MSMO1, COPS7A, ASPSCR1, VDAC3, NANS, ATP5ME, HPX, HAO2, PCYT1A, APOA4, FOLR2, AFDN, PAPSS2, DYNLL2, SERPING1, ADH1C, SEC23IP, SSR4, IMMT, CAST, HAAO, RNF114, SNRPA1, SEC24C, RPL6, LMAN1, KGD4, GCLM, RBM4, ADH5, SIGMAR1, CTNNA1, NPM1, XDH, MYLK, HIBADH, G6PD, TTC38, PHYHD1, CFL2, XPO1, NMT1, CDC37, SLCO1B3, ISOC2, RANBP1, PRMT1, STAT2, COX6A1, ALDH4A1, STRAP, STT3A, PCBP2, DAZAP1, ASGR2, SNRPE, NAGK, CAPN1, KNG1, KMO, COPS4, AARSD1, NDUFA8, PXN, GLO1, PYCR3, TFG, ILK, EIF1, PPP1R7, GAMT, ZNF207, RDX, NSDHL, SERPINB9, CPB2, GCDH, FLNA, GANAB, AGMAT, RPL23, DPP7, HSD11B1, TMBIM6, NAPA, RAB18, SERPINF2, PACSIN3, NOP58, RMDN1, ALCAM, CALR, YWHAE, SEPTIN9, EIF4H, SLC16A1, LIMA1, EEF1B2, QDPR, SNRPD1, FTL, CPOX, HP, FOXRED1, SNX6, ANXA1, ARF1, EHHADH, COPZ1, STAB2, LRP1, HSPB1, CNP, KHDRBS1, PSMD11, PDXDC1, SLC4A1, ACTR3, ANK1, PITPNA, DCN, PKM, AHCYL1, SCARB1, HNRNPH1, CARNS1, EPHX1, AMDHD1, DHODH, CRYL1, STAT3, PCCA, TMED2, MGAM, PPM1A, SCFD1, SAR1B, HCLS1, TPP2, DCAF8, LAP3, SRRT, DHRS1, BLVRA, RPS29, CALM2, SRPRA, RPL35, GLUD1, TMOD3, USP5, GPX4, CARHSP1, UPB1, ALDH1B1, ANXA11, EPB41L2, RAD23B, VARS1, MCCC1, PDIA3, HSPA8, VAPB, ANXA5, VDAC2, SNX2, FIS1, SAMHD1, PEPD, ACAT2, GNG12, SLC37A4, MTPN, KYAT1, HAGH, DBI, BTF3, TF, CENPV, PABPC4, EIF2A, GCKR, RCN1, HNRNPH2, CLIC1, CAP1, PGK1, GRHPR, RUVBL2, PML, CLIC4, PRPF8, ST6GAL1, CLTC, COPE, NAXD, RBKS, CTSA, CDH1, UBQLN1, EIF3A, FAM162A, CTNND1, USO1, EIF2S1, DPP4, FHL1, ADIPOQ, RPL32, GPT2, UAP1, SULT2A1, ATP5MK, KRT19, MTCH2, VAPA, DDX1, PSMD8, HADH, DBT, ACSM3, TUBA4A, IBA57, ITGA1, TMEM97, CCAR2, PSMD12, GSTO1, PFDN5, TMED7, TOR1AIP1, ERP29, COL18A1, TPM3, SFXN1, PSMD9, HNRNPM, RPL10A, CGNL1, NDRG2, S100A11, RPS25, PIR, CERS2, STIM1, RPL35A, DERA, LACTB, NDUFB9, PCK2, AK2, ADK, ACAD11, ACLY, TXNRD2, LETM1, HADHA, AS3MT, COPB1, SNRPA, ETFDH, DEK, CTH, CSDE1, RPS18, LDHD, CCT6A, FDPS, LRRFIP1, RPS23, THRSP, COPS3, SNRPD2, PSMD1, RPIA, RPL37A, PARVA, ABCB7, PLAA, FABP3, PMM2, FN1, ALDH6A1, ACADVL, DHTKD1, ANKFY1, OAT, RHOA, FGA, ARFGAP3, CYP4V2, D2HGDH, CFL1, YARS1, ALDH9A1, PPID, PRXL2A, HINT2, TARS1, MIA3, NDUFB5, SAR1A, ARG1, SLC25A4, ASL, MAOB, RCN2, EZR, SMPDL3B, RPL4, PTGES2, LRBA, ADSL, PDXK, LAMTOR1, PDIA6, IDH3B, L2HGDH, ACTN4, SNRPN, SYNCRIP, OGN, LUM, ALDH1A1, RPLP0, PRDX4, DDX3X, SEPTIN2, STIP1, AGXT, ACADM, RPL24, COL6A3, SDHC, RPSA, CCT4, TXNL1, THY1, PDIA5, NIPSNAP1, EWSR1, WDR1, LGALS1, ENPP1, PLS1, RALA, RAC1, EFTUD2, NDUFS8, CKB, ERP44, DCTN2, BCKDHA, TARDBP, CHDH, LASP1, PURA, COPA, AUH, NPLOC4, SPTAN1, HADHB, MMAB, DSG2, ASS1, HSD17B2, SLC35A3, EIF4G1, NIT2, PNPO, RPL8, PCBD2, HDHD3, ATOX1, YWHAZ, DHCR7, FCGRT, LTA4H, CCT2, GSS, RPS3A, G3BP1, SF3B3, DAD1, ACTC1, HMOX1, TMED10, CAMK2D, TTC36, RPRD1B, GRPEL1, RPL17, BCKDK, OLFML3, ETFA, SUOX, CLUH, RAB2A, NADK2, THNSL1, LRPAP1, ECHS1, CALD1, EFHD2, RPS11, FAM120A, RPLP2, SORBS2, NUDC, SPTBN1, HNRNPDL, GCK, CMAS, PEBP1, EEF1D, AASS, ACP1, EPB41, ACAD9, HPGD, PPP2R2A, RAP1A, GNAI2, BDH2, STOML2, EMILIN1, CAPZA2, KARS1, SLC2A2, STX4, CPT2, AKR1D1, DPYD, SF1, ENTPD8, COMT, NAMPT, HYOU1, HNRNPL, UBA1, SLC25A6, MTAP, SUCLG1, NUDT21, MVK, SCLY, HNRNPK, EIF3L, AP2A2, HEXA, TOMM40, NDUFV3, ARHGDIB, FBP1, PTGR1, HSD3B1, ASRGL1, STAB1, SRSF2, SDHB, OSBP, HACD3, RAP1B, XPO5, SLC25A10, PARK7, ACOT13, PSMD7, CAPN2, EIF4A3, SRP68, IVD, A1BG, NDUFB10, SEC24A, FSCN1, SET, TM7SF2, ARPC2, GCAT, VDAC1, MARCKS, MPC1, NAP1L4, ECHDC3, GNE, GLUL, ACSF3, SFPQ, MYDGF, RPS20, NID1, LMNB2, TSLIG3B, SLC22A7, CCT3, HSPE1, EIF3E, HPRT1, RTN3, ERO1A, ACAT1, ATP6V1B2, TPR, SARS1, COPG1, RPS26, TOLLIP, MGST1, EEF1G, UROC1, GNAS, UBE2K, SF3B5, U2AF2, ETNPPL, SOD1, COL1A2, SEPSECS, GATD3, RAB6A, AACS, COL6A2, EIF5, COXFA4, PSMC6, SACM1L, DAO, CD81, HNRNPC, PTGES3, ADPRS, TMLHE, SEPHS2, BHMT, NT5C2, ARF6, ARPC4, CTSD, CPPED1, RPL3, IDE, KHSRP, DDT, TAGLN2, RPS2, PPAT, SH3BGRL2, RPN1, TRIM28, MDH2, CBS, RPL23A, CSE1L, PSMD4, ASMTL, PTBP1, PDHB, TPI1, DDX17, NNMT, AAMDC, MYH11, STT3B, MCCC2, STARD10, RPL27, ACADSB, ARF4, TGFBI, TJP2, APOA1, COPB2, UROD, TPM4, GMPPB, RPL13, RRBP1, SSR1, AMBP, PSMA2, SLC25A13, DSTN, CZIB, ACSM5, PNPT1, AFMID, ARL6IP1, TXN2, PCYOX1, RBP4, FAH, DTD2, HNRNPA1, GGCT, RPL7A, ACMSD, UBE2V1, NOP56, ANXA4, AZU1, SEC31A, HNRNPA2B1, ACSL4, C7, PRELP, ITGB1, MYH14, PCTP, UFM1, CA3, HNRNPUL2, MYL9, MTTP, RBMX, KPNA3, NQO1, NFS1, OCIAD2, PFN2, S100A10, TINAGL1, ELAVL1, TTR, AP1G1, EPHX2, HNMT, PPA2, ARHGDIA, FMO1, APOC2, MYBBP1A, TFRC, PSMC2, ACTA2, IARS1, RUVBL1, OGDH, FGB, BPHL, ETFB, PEX5, PCBP1, FUBP1, RETN, INMT, RDH16, KRAS, KRT18, FASN, SERBP1, ARL8B, MAT2A, ALDH7A1, CS, UCHL3, CALU, VTA1, GCLC, SERPINB1, ALDH1L1, NAPRT, TALDO1, TTPA, SNRPD3, RGN, EIF2S2, PSMA4, CTSC, TUBB, TRAP1, CBR4, HARS1, BOLA2B, KIAA1217, LPP, HDLBP, ALDH3A2, GCHFR, NDUFS5, RSU1, AKR1C1, ECHDC2, HNRNPF, PAICS, PZP, PRDX3, USP14, RPL10, FMO5, CSRP1, NDUFS3, SHPK, PSMA3, TNS3, NAXE, CORO1A, GDI2, APOB, MPI, PSMB8, CLPX, SLC25A1, NDUFB8, MIA2, LAMC1, PRODH2, OSBPL1A, TECR, SIRT2, STEAP3, VCL, ALDH5A1, COPS2, PCNP, GK, TWF1, C3, LGMN, ATP5F1B, PTER, GMFB, RPL30, CASP6, FDXR, ATP5PB, HNRNPR, ATP2A2, GPHN, HNRNPH3, C4A, EML3, MAOA, BSG, DHRS4, LCN2, ESYT1, BAG3, SRSF3, PHB1, FDX1, AHSG, ACSL5, RPL14, ABCC2, DNAJC3, PHB2, SEPTIN10, PALM3, SLC25A3, TAPBP, PAFAH1B3, PCCB, GLOD4, DHCR24, PGRMC2, APOOL, CCT7, IMPA1, GLRX5, ACY1, ANP32A, SRSF1, ACOX1, HPD, GNB1, TFR2, CAPG, TIMM13, GSTK1, GLDC, FKBP1A, NDUFS4, NDUFS2, ABCC3, PROC, GMPR, RPS15, RPS16, COPS6, ORM1, COQ3, TPM1, COL6A5, LAMP1, GOT2, CMPK1, HMGCS1, CAPZA1, GPI, IQGAP1, PPP2R1A, FUS, UGT1A6, SRM, LIN7C, SHMT2, DECR2, CES1, MVP, TXNDC17, UBA5, C8B, HIBCH, FLOT2, STOM, ACADL, ALDH8A1, RPL12, NFIA, MYH9, MYL6, PGLS, PGRMC1, LYPLA1, RACK1, RPE, SQOR, RPL22, ALDH2, VASP, HSP90AB1, SERPIND1, NDUFA9, GBE1, GJB1, GOLIM4, CHCHD3, ALB, MAGT1, PSMD5, AKR1A1, HMOX2, TSFM, GNMT, HSD17B8, TPT1, ARCN1, EIF5A, YWHAH, HTRA2, GLS2, SSB, LANCL1, ACTR2, LMNA, DBNL, DHRS7B, RAB7A, COL12A1, PROS1, CCT5, A2M, VAT1, MECR, FH, PEX19, DECR1, CCDC47, TIMM8A, UGP2, FARSB, SBDS, PALM2AKAP2, GNPNAT1, PLA2G12B, SEC61A1, PTGR3, MBL2, ALDOB, PTGR2, SLC67A1, HYI, ANXA2, STBD1, CARS1, BDH1, NDUFAB1, PCK1, ELOB, NUMB, DES, PAH, PSMB6, PFDN2, API5, CAVIN2, MVD, PKLR, RPS24, EIF3F, ARPC1A, PRKAR2A, SCP2, ANP32B, CLU, POLDIP2, MACROH2A1, RETSAT, SERPINC1, ATP6V1A, CFB, NNT, EIF3I, NAGA, UBR4, RAB5C, MSRA, A1CF, GNPDA1, FADS1, GARS1, TMT1A, RAB5B, TM9SF4, BASP1, AK4, ENO1, PPP2CB, SNTB1, DNAJB11, RPL18, APOA2, MLEC, PGM2, AMT, ITGA5, AKR1B1, ISOC1, C5, ABHD10, ARIH1, LMNB1, ARPC3, OXSM, EIF2S3, HSD17B12, PRMT5, HNRNPUL1, VAMP3, YBX1, OAS1, AKR1C4, RPS19, SLC25A15, GSTA1, MPC2, APOE, ASPDH, RPS12, ASPN, EIF6, PGM3, CAVIN1, OTUB1, TXNDC5, PMPCA, GGH, ZYX, SURF4, PRPSAP2, SEC13, HSPB6, PSME2, CMBL, CRKL, ECE1, ACSL1, CPT1A, ELOC, NME2, UGGT1, KANK2, ECI2, ATP5F1C, FCN2, UQCRB, PRDX6, PPA1, PABPC1, SAFB, PAFAH1B2, SNX5, MTX2, BCKDHB, HINT1, HP1BP3, ACAA1, TCEA1, CLEC3B, THOP1, JCHAIN, ACSS3, ISG15, CACYBP, RPL36, PRDX5, NADSYN1, ACOX2, LCP1, PCBD1, RARS1, TPMT, NMRK1, ADD1, RAB10, IQGAP2, MSN, SLC25A22, CASP7, HNRNPA0, FKBP3, PPP1CA, TIMM44, AP1B1, ACAD10, YWHAQ, LHPP, AK3, COBLL1, SDHA, NDUFS7, GSTZ1, GMDS, SMS, SRP54, HMGCL, EEF1A1, GPX3, ATP6V1G1, ACADS, APRT, SHMT1, PCMT1, CASP3, SNX1, NUCB1, PDCD6IP, SGTA, HMGB2, PLG, DLST, NUTF2, PC, MTHFD1, NAPG, EIF4A2, SQLE, ALYREF, ECI1, MTX1, ECHDC1, CFH, CRYZ, CPS1, PRDX2, ILF2, HACL1, PSMB2, NME3, MDH1, NAP1L1, S100A12, RAB11B, PRDX1, IDH3A, MGST3, SLC25A20, DNPEP, RNH1, RPL27A, DIABLO, SRP72, MIF, SNU13, RTCB, ASAH1, SRI, SORD, FKBP11, C1QBP, MACROD1, ARPC5L, ERLIN1, RBM14, SYPL1, NMNAT1, SPR, RPN2, ATIC, TOMM22, VIL1, CRAT, RPL21, PHGDH, ADI1, OAS2, COPZ2, TMED5, OPA1, ATP5F1D, SUB1, ACTG1, SND1, MAPK1, NHERF2, PECR, UBE2G2, PDLIM1, CYP51A1, MYH10, FAF2, ABCB1, RPL9, GGCX, CYP39A1, FBN1, MRPL12, MACF1, THNSL2, FGG, APOF, SEC23A, EIF4E, RRAS, HMGB1, RPS27A, RBP5, F13A1, LPGAT1, CES3, ETF1, BLMH, PON3, FLOT1, PDLIM5, DDOST, VIM, PLIN3, HSP90AA1, TUBB4B, AOX1, RPL19, NDUFA5, ARL3, RENBP, BOLA3, SELENOO, ABCD3, SCARB2, PSAP, LONP1, ACSM2B, PFKL, GPT, TFAM, CLCC1, ITIH3, AHCY, DCTN1, VPS29, NID2, PGAM1, CNPY3, TPM2, CDH2, RPS4X, VPS35, MESD, SIRT5, LGALS3BP, FLNB, ACACA, ABCA6, NIT1, LTF, PITPNB, ASPH, LGALS9, ABCE1, SPRYD4, UBE2I, KTN1, DARS1, SLC27A5, ECH1, VPS26B, TMT1B, EIF3H, TKFC, RPS28, ALAD, GBP1, CSTB, GSTA2, DDX19A, NDUFS6, RDH11, RPS17, PRKAR1A, TCP1, RPLP1, ESYT2, MANF, FDFT1, NEBL, HTATIP2, PPCS, CDC42, HACL2, KYNU, ALDOA, HRG, COQ6, IPO5, GNAI3, PSME1, ABCB11, MGMT, GALM, FTH1, TXNRD1, SERPINF1, DHX9, CD5L, ABCF1, HNRNPD, PCYT2, QPRT, RTN4, VCP, GCA, RPL13A, PSMB7, SRPRB, ENOSF1, RER1, UBXN1, RAB1B, PRPS2, AGT, GALK1, SLC27A2, PSMA7, TJP1, ATP5PF, HMGCS2, PSMA5, CD163, ATP6V0D1, COQ5, CGN, BZW1, MTDH, PSMB4, CAPZB, RPS14, FARP1, YWHAB, CAT, XYLB, PTPA, AHSA1, HDHD5

Column: mmc1.xlsx-TtestWTvsHetero-Unnamed_3
Caption: Multimedia component 1
Genes (11): ZNF207, UBE2K, MARCKS, BOLA2B, PMPCA, FSCN1, TXN, SOD2, SLC25A6, RRAS, MTX1

Column: mmc1.xlsx-ControlSexSign-Unnamed_3
Caption: Multimedia component 1
Genes (51): CYP2E1, PLIN3, GNMT, OAS2, LDHD, SUCLG1, ARIH1, SELENBP1, CSAD, HMGCS2, ARG1, UGP2, AOX1, ACADM, PCYT1A, SMPDL3B, ACAA2, S100A1, PNPO, RETSAT, FOXRED1, KYNU, TMT1A, DHDH, TXNRD2, AGXT, ACMSD, CNDP2, SULT1A3, CD47, OAT, ACADL, GSTA2, ASMTL, RTN3, IBA57, CTH, MCFD2, TM9SF4, DHRS4, ABCB1, RALA, TTC36, GNAQ, OTC, BDH1, FMO5, SLC4A1, FDX1, ORM1, HSD17B2

Column: mmc1.xlsx-GHRKOSexSign-Unnamed_3
Caption: Multimedia component 1
Genes (32): OGN, S100A11, CFL2, AZU1, ACTC1, DCN, IGBP1, EBP, EIF3H, SGPL1, FLNA, MYH11, MT-ATP8, MYH10, PHYHD1, DTD2, SNRPF, MYLK, LGALS1, NID1, UBR4, NID2, ACOT6, FARP1, PRPF8, BCAP31, CAVIN1, IQGAP1, RBKS, COL14A1, LTF, PRELP
